Paper: PMC7086575
Gene lists read by software from the paper's tables and supplementary files (Rummagene). Names were converted to human gene symbols, whatever the organism studied; row order is not kept.

Column: 41390_2019_Article_499.nxml--Gene
Caption: Being a primary genetic candidate, the c.3040C>T (p.R**1**)  Whole-exome sequencing analysis, filtered for homozygous variantsRGS2CFHR1DDX18USP13AHSGCYFIP2IL12BC1QTNF2GABRA1GPSM1MALRD1SKIDA1ARMC3NINJ2EPB41L1NCOA3POF1BTXLNG2P
Genes (17): C1QTNF2, IL12B, MALRD1, DDX18, GPSM1, RGS2, NCOA3, CFHR1, USP13, NINJ2, ARMC3, SKIDA1, AHSG, EPB41L1, POF1B, CYFIP2, GABRA1
